Paper: PMC8806227
Gene lists read by software from the paper's tables and supplementary files (Rummagene). Names were converted to human gene symbols, whatever the organism studied; row order is not kept.

Column: KBIE_12_1880084.nxml--127_autophagy-related_genes
Caption: by two cohorts, which were applied to construct 1454 autophagy-related gene pairs (Figure S1A, **Table 1**)  127 autophagy-related genesATF6BAK1BIRC6CAPNS1CD46CLN3DDIT3EEF2ERN1FOXO3HDAC6HSPB8KIF5BMAPK1NBR1PARP1PINK1RAB33BSIRT1TP53INP2VEGFA
Genes (22): APOL1 ATG4B BAX BNIP3 CASP1 CDKN1A CTSB DLC1 EEF2K FAS GAA HGS IKBKE KLHL24 MAPK3 NCKAP1 PEA15 PPP1R15A RB1 SPHK1 TSC2 WIPI1

Column: KBIE_12_1880084.nxml--Unnamed_1
Genes (21): ARNT ATG4D BCL2L1 BNIP3L CASP3 CDKN1B CTSD DNAJB1 EGFR FKBP1A GABARAPL1 HIF1A ITGA3 LAMP1 MAPK8IP1 NFE2L2 PELP1 PRKAR1A RB1CC1 SQSTM1 TUSC1

Column: KBIE_12_1880084.nxml--Unnamed_2
Genes (21): ARSA ATIC BECN1 CANX CASP4 CDKN2A CX3CL1 DNAJB9 EIF2AK2 FKBP1B GAPDH HSP90AB1 ITGA6 LAMP2 MTOR NFKB1 PEX14 PRKCD RGS19 TMEM74 ULK1

Column: KBIE_12_1880084.nxml--Unnamed_3
Genes (21): ARSB BAG1 BID CAPN1 CASP8 CHMP2B CXCR4 DRAM1 EIF4EBP1 FOS GOPC HSPA5 ITGB1 MAP1LC3A MYC NPC1 PEX3 PTK6 SERPINA1 TNFSF10 ULK2

Column: KBIE_12_1880084.nxml--Unnamed_4
Genes (21): ATF4 BAG3 BIRC5 CAPN2 CCL2 CHMP4B DAPK1 EDEM1 ERBB2 FOXO1 HDAC1 HSPA8 ITGB4 MAP1LC3B NAMPT P4HB PIK3R4 RAB24 SESN2 TP53 VAMP3

Column: KBIE_12_1880084.nxml--Unnamed_5
Genes (21): ATF6 BAK1 BIRC6 CAPNS1 CD46 CLN3 DDIT3 EEF2 ERN1 FOXO3 HDAC6 HSPB8 KIF5B MAPK1 NBR1 PARP1 PINK1 RAB33B SIRT1 TP53INP2 VEGFA
